Gene lists read by software from the paper's tables and supplementary files (Rummagene). Names were converted to human gene symbols, whatever the organism studied; row order is not kept.

Genes (16): BMI1, FUBP3, HIF1A, LHX4, LZTR1, NFE2, PAX9, PCBD2, RAB3IP, RING1, SSX2IP, XBP1, ZBTB25, ZBTB3, ZNF496, ZSCAN1
Column: cells-13-01695.nxml-Table_1-Gene_Abbreviation

Paper: PMC11506332
